Paper: PMC11594068
Source: Rummagene, which extracts columns of genes from supplementary tables. Genes are given as human symbols even where the study used another organism, and not in the table's order.

Column: genes-15-01394.nxml-Table_3-Gene_Name
Genes (6): LGALS3 RHOB BAG3 GDF5 RUNX2 CDH1
